Gene lists read by software from the paper's tables and supplementary files (Rummagene). Names were converted to human gene symbols, whatever the organism studied; row order is not kept.

Genes (8): CCL3, CD86, MMP9, MRC1, F13A1, CD200R1, IL10, CD163
Column: mmc1.docx-0-AMAC1
Caption: Supplementary data 1

Paper: PMC10679475
